Paper: PMC7605441
Source: Rummagene, which extracts columns of genes from supplementary tables. Genes are given as human symbols even where the study used another organism, and not in the table's order.

Column: 41388_2020_1470_MOESM6_ESM.xlsx-KiA_intensity_Ratio-Protein
Caption: All the sequences for the unique downregulated phosphorylation sites were extracted (Tables S2 and **S5**)  Table S5
Genes (78): AGFG1 AHNAK AJUBA AKAP1 ANKLE2 ANLN ATXN2L BAG3 BCL9L BRD4 CALD1 CAMSAP2 CCAR2 CDC42EP1 CEP170 CFDP1 CSNK1A1 DDX18 DDX6 DLGAP5 DNTTIP2 EMD FLNC FOXC2 GOLGA2 GTF2E2 GTSE1 HCFC1 HNRNPA1 IWS1 JPT2 JUN LASP1 MAP4 MAP7D1 MKI67 MYO9B NCOR2 NIFK NONO NR3C1 NUP107 NUP50 PALLD PCNP PINX1 PRRC2A PRRC2C PTPN1 RAB11FIP1 RACGAP1 RAD51AP1 RASAL2 RAVER1 RBL1 RBMS2 RSL1D1 SCAF1 SEPTIN9 SF1 SF3B1 SFPQ SH3PXD2A SKA3 SLC7A6 SMTN SORBS1 SPEN SYNRG TASOR2 TENT4B TPBG TPX2 VIPAS39 WIPF1 XRN1 ZC3H11A ZC3HC1

Column: 41388_2020_1470_MOESM3_ESM.xlsx-Phosphopeptides-Genename; 41388_2020_1470_MOESM3_ESM.xlsx-Phosphosites-Genename
Caption: 13,572 phosphopeptides were quantified, originating from 1844 different phosphorylated proteins (Fig. 2b and Table **S2**)  Table S2
Genes (1040): AAGAB AAK1 ABCE1 ABCF1 ABCF2 ABI1 ABL2 ACACA ACAP2 ACBD3 ACBD5 ACTB ADCY6 ADD1 ADNP ADRM1 AEBP2 AFAP1 AFF1 AFF4 AGAP1 AGFG1 AGPS AHCTF1 AJUBA AKAP1 AKAP8 AKAP9 ALMS1 ALYREF AMPD2 AMPD3 ANK1 ANLN ANXA2 AP3B1 AP3D1 APBB2 APC APEX1 ARAF ASAP1 ASB3 ASCC3 ASPH ASPM ATAD5 ATF2 ATF7IP ATG2B ATN1 ATRIP ATRX ATXN2 ATXN3 AURKB AVEN BAG3 BAG6 BAK1 BAP1 BASP1 BAZ1A BAZ1B BAZ2A BCAR1 BCL7A BCL7B BCL7C BCL9 BCL9L BCOR BDP1 BEND3 BICD2 BIN1 BIRC6 BNIP2 BOLA1 BRAF BRCA1 BRD2 BRD3 BRD4 BRD7 BRD8 BRD9 BRIP1 BRWD1 BTAF1 BUB1 BUB1B BUD13 C2CD5 CALU CAMLG CAP1 CARF CASC3 CASP3 CASP8 CAVIN1 CAVIN2 CAVIN4 CBL CBX2 CBX3 CBX5 CBX8 CCAR2 CCDC6 CCDC8 CCDC88A CCM2 CCNK CCNL1 CD2AP CD44 CDAN1 CDC23 CDC26 CDC27 CDC42EP1 CDC5L CDCA2 CDCA3 CDCA5 CDK1 CDK12 CDK13 CDK16 CDK17 CDK18 CDKN2A CDS2 CDV3 CEBPZ CENPC CENPE CENPU CENPV CEP41 CFDP1 CGNL1 CHAF1A CHAF1B CHD1 CHD2 CHD4 CHD6 CHD8 CHD9 CHMP5 CHTOP CIC CKAP2 CKAP4 CKAP5 CLCC1 CLIP1 CLIP2 CLSPN CLU CNN2 CNOT2 CNOT3 COMT COPA COTL1 CPAP CPSF3 CR1L CRTC3 CSDE1 CSTF3 CTDP1 CTR9 CTSV CTU1 CTU2 CUL4B CUX1 CWC15 CWC22 CXXC1 DAB2 DBNL DBR1 DCAF5 DCAF8 DCLK1 DCP1A DCP2 DCPS DCTN1 DDX10 DDX18 DDX20 DDX21 DDX24 DDX27 DDX3X DDX42 DDX46 DDX5 DDX51 DDX54 DDX55 DDX6 DEK DENR DGCR8 DHX8 DHX9 DIDO1 DIP2B DKC1 DLG1 DMAP1 DMXL1 DNAJC19 DNM1L DNMT1 DOCK7 DPH2 DVL2 DVL3 DZIP3 ECT2 EDC3 EDC4 EEF1B2 EEF1D EEF2 EEFSEC EFHD2 EHBP1 EHD2 EHMT1 EHMT2 EIF3A EIF3B EIF3C EIF3D EIF3E EIF3G EIF3H ELAVL1 ELL ELOA ELOB EMD EMG1 ENAH ENSA EP300 EP400 EPHA2 EPS15 EPS8 ERBIN ERCC5 ERMP1 ESF1 ESPL1 ESYT1 ESYT2 ETV6 EVL EXOC1 EZH2 FADD FAF1 FARP1 FAS FAT4 FBLN2 FBXO11 FCHO2 FGD1 FHAD1 FHDC1 FHOD1 FKBP4 FKBP7 FLCN FLII FLNA FLNB FLNC FLRT3 FMN1 FMNL2 FMR1 FNBP4 FOSL1 FOSL2 FOXC2 FOXK1 FOXK2 FOXO1 FOXP4 FRMD6 FRMD8 FSCN1 FUBP1 FXR1 FXR2 FYCO1 G3BP1 G3BP2 GCFC2 GFPT1 GGA2 GIGYF1 GIGYF2 GIPC1 GIT1 GMIP GNAS GNL1 GNL3 GOLM1 GPHN GPRC5A GPRIN3 GPSM1 GRB14 GSK3A GSK3B GTF2I GTPBP4 GTSE1 H2AX HCFC1 HDAC2 HDAC6 HDAC7 HDGF HELB HELLS HELZ HERC2 HJURP HM13 HMCES HMGA1 HMGA2 HMGN1 HMGN3 HMGN5 HMMR HMOX1 HNRNPC HNRNPD HNRNPK HNRNPL HNRNPM HNRNPU HOOK2 HOOK3 HSPA5 HSPA9 HSPB8 HTT HUWE1 IBTK ICE1 IGBP1 IGF2R IKBKB ILF2 ILF3 INF2 INTS12 INTS13 IPO5 IRS1 IRS2 ITCH ITPR3 ITPRID2 ITSN1 ITSN2 IWS1 JADE1 JCAD JMY JPT1 JUN JUNB JUND KAT7 KAT8 KDM1A KDM2A KDM2B KDM3A KDM4A KDM5A KHSRP KIF11 KIF15 KIF1B KIF1C KIF22 KIF23 KIF2C KIF4A KIF5B KIF7 KIFAP3 KLC1 KLC2 KLC3 KLC4 KMT2A KMT2B KMT2D KNOP1 KRI1 KRT7 KTI12 KTN1 LARP1 LARP4 LARP7 LAS1L LASP1 LATS1 LBR LDB1 LDB3 LDHA LEMD3 LEO1 LIMA1 LIMD1 LIN54 LMNA LMNB1 LMNB2 LMOD1 LRCH3 LRP1 LUZP1 LYAR LZTS2 MACF1 MAFK MAGI1 MAGI3 MAP1A MAP1B MAP1S MAP3K20 MAP4 MAP6 MAPK8IP3 MARF1 MARK2 MARK3 MAST4 MASTL MATR3 MAVS MBD2 MBD3 MCM10 MCM2 MCM3 MCM4 MCM6 MCMBP MCPH1 MCRS1 MDC1 MDFIC MECOM MECP2 MED1 MED26 MEF2D MELK MEN1 MFAP1 MIA3 MIER1 MINK1 MLH1 MPDZ MPRIP MRE11 MRTFA MSH6 MSRB3 MTA1 MTA2 MTA3 MTCL2 MTDH MTMR2 MTUS1 MXRA7 MXRA8 MYEF2 MYH10 MYH11 MYH9 MYO5A MYO9A MYO9B MYOF N4BP1 NAA10 NAA15 NAA30 NAB2 NACAD NACC1 NAF1 NASP NCAM1 NCBP1 NCBP3 NCKAP1 NCOA1 NCOA2 NCOA3 NCOA5 NCOA7 NCOR1 NCOR2 NDC1 NDE1 NDEL1 NDRG1 NDRG3 NEDD4 NEFH NEFL NELFA NELFE NEO1 NEXN NF1 NFAT5 NFIB NFIC NFIX NFKB2 NFRKB NFX1 NIPBL NISCH NKTR NMD3 NMT1 NMT2 NOL8 NOMO1 NONO NOP2 NOP56 NOP58 NPM1 NR2C2 NR3C1 NRBP1 NRDC NSD1 NSD2 NSD3 NSMCE3 NSRP1 NSUN2 NUCB1 NUCKS1 NUDC NUFIP2 NUMB NUMBL NUP35 NUP50 NUP93 NUP98 NUSAP1 NVL NXF1 OGFR OPTN ORC1 OSBP OTUB1 OTUD4 OXSR1 PA2G4 PABPC1 PABPN1 PACS1 PAF1 PAK1 PAK2 PAK3 PAK4 PALLD PALM PALM2AKAP2 PARD3 PARD3B PARG PARN PASK PATJ PBK PBRM1 PCBP1 PCBP2 PCM1 PCNP PCNT PDCD11 PDCD4 PDE2A PDE4A PDE4D PDIA6 PDS5A PDS5B PEA15 PEAK1 PELP1 PEX14 PGAM1 PGM3 PHB1 PHF14 PHF2 PHF20 PHF6 PHF8 PHIP PHRF1 PI4KB PIF1 PINX1 PJA2 PKD2 PKN1 PKN2 PKP4 PLCB3 PLCD1 PLCG1 PLEC PLPP3 PMF1 PML PMS2 PNO1 POLDIP3 POLR1F POLR1G POLR2A POLR2B POLR2L POLR3C POLR3E PPID PPIG PPM1G PPME1 PPP1CA PPP1R12A PPP1R13B PPP1R13L PPP1R2 PPP4R1 PPP4R2 PPP6R1 PPP6R2 PPP6R3 PRC1 PRKRA PRPF3 PRR11 PRR12 PRR14 PSIP1 PSMD1 PSMD2 PSMD3 PSMD4 PSME4 PSMG1 PTBP2 PTBP3 PTK2 PTMA PTMS PTPN2 PUF60 PUM1 PUM2 PUM3 PURB PWP1 RAB3B RAB8A RABL6 RAD18 RAD21 RAF1 RAI14 RALY RASA3 RBBP6 RBBP7 RBL1 RBM10 RBM14 RBM17 RBM19 RBM25 RBM26 RBM3 RBM33 RBM39 RBM5 RBM8A RBMS2 RBP2 RBX1 RCC1 RCOR1 REEP4 RERE REXO1 RFC1 RFC2 RFC4 RGL3 RIC8A RIF1 RLIM RNF20 RNF40 RNPC3 ROCK1 ROCK2 RPRD2 RRAGC RRBP1 RRP1 RRP12 RRP15 RRP1B RRP8 RRS1 RTCB RTKN RTN4 RUNX1T1 RUSC2 RYBP S100A6 SACS SAE1 SAFB SAFB2 SART3 SASH1 SASS6 SBF1 SCAF8 SCARF2 SCRIB SCYL1 SDE2 SEC62 SENP3 SENP6 SENP7 SEPTIN5 SEPTIN7 SEPTIN9 SET SETD2 SETD3 SETD5 SF3A1 SF3B1 SFPQ SFR1 SGO1 SGO2 SGPP1 SGTA SIK3 SIN3A SIPA1 SIX4 SKA3 SLC30A1 SLC33A1 SLK SLMAP SLTM SMAD1 SMAD2 SMAD3 SMAD5 SMC2 SMC3 SMG1 SMG5 SMG6 SMG7 SMG9 SMNDC1 SMTN SND1 SNIP1 SNTA1 SNTB2 SNW1 SNX17 SOCS6 SON SORBS3 SOS1 SOX5 SP1 SPAG1 SPAG5 SPAG7 SPAG9 SPART SPECC1 SPECC1L SPEG SPEN SPG21 SPTBN1 SRA1 SRBD1 SREK1 SRF SRPK1 SRPK2 SRRM1 SRRM2 SRRT SRSF2 SRSF3 SRSF6 SRSF7 SRSF9 SSRP1 STAG1 STAG2 STAU1 STIM1 STIM2 STIP1 STK10 STK24 STMN1 STRN STRN4 STT3B STUB1 STX4 STX7 SUGP1 SUMO1 SUN1 SUN2 SUPT5H SUPT6H SURF6 SUZ12 SVIL SYAP1 SYDE1 SYK SYMPK SYNE1 SYNE2 SYNJ1 SYNJ2 SYNPO SYNRG SYTL2 SZRD1 TACC1 TACC2 TACC3 TAF12 TAF6 TAF9 TANC1 TAOK1 TAOK2 TASOR TBCB TCEA1 TCF12 TCF20 TDRD7 TEAD3 TENT4B TERF2 TEX2 TFDP1 TFE3 TFEB TFRC THOC1 THOC2 THSD1 TJAP1 TJP2 TLE3 TLK1 TLN1 TMF1 TMX1 TNPO1 TNPO2 TNS2 TOE1 TOM1 TOMM22 TOMM34 TOP1 TOP2A TOP2B TP53 TP53BP2 TPBG TPD52L2 TPM1 TPM4 TPR TPRN TPX2 TRAM1 TRIM28 TRIM3 TRIO TRIOBP TRIP12 TRMT1 TROAP TRPM7 TRPS1 TSC1 TSC2 TTC3 TTF1 TTK TUBGCP6 TUT4 TUT7 TWF1 TXLNA TXNL1 TXNRD3 U2AF1 U2AF2 U2SURP UACA UBA1 UBAP2 UBE2O UBE3A UBE4B UBP1 UBQLN2 UBR4 UBR5 UBXN4 UFD1 UHRF1 UHRF2 UIMC1 UPF1 USP9X UTP15 UTP18 UTP20 UTP3 VAMP3 VAMP4 VAPA VAPB VCAN VDAC1 VDAC2 VGLL4 VIPAS39 VPS35 VPS4A VPS4B VPS51 WAC WAPL WBP11 WDHD1 WDR33 WDR37 WDR4 WDR44 WDR46 WDR62 WDR7 WDR70 WDR77 WFS1 WIPF1 WIZ WNK1 WWC2 XRN1 XRN2 YAP1 YIPF3 ZC3H4 ZC3H8 ZC3HC1 ZFHX3 ZFPM2 ZFR ZMPSTE24 ZMYM2 ZMYM4 ZW10 ZYX ZZEF1

Column: 41388_2020_1470_MOESM3_ESM.xlsx-Phosphosites-NetworKIN_BestKinase_HS
Caption: 13,572 phosphopeptides were quantified, originating from 1844 different phosphorylated proteins (Fig. 2b and Table **S2**)  Table S2
Genes (85): ACTR2 ATM ATR BCKDK CAMK2A CAMK2B CAMK4 CDK1 CDK2 CDK3 CDK4 CDK5 CDK6 CDK7 CILK1 CLK1 CLK2 CLK3 CLK4 CSNK1G1 DAPK1 DAPK3 EGFR EIF2AK2 GRK1 GRK2 GRK3 GRK4 GRK5 GRK6 HIPK1 HIPK2 IGF1R KDR MAK MAP2K1 MAP2K2 MAP2K3 MAP2K4 MAP2K5 MAP2K6 MAP4K4 MAPK1 MAPK10 MAPK11 MAPK12 MAPK13 MAPK14 MAPK3 MAPK7 MAPK8 MAPK9 MINK1 MOK NEK1 NEK2 NEK3 NEK4 NLK PAK1 PAK2 PAK3 PAK4 PKD1 PRKAA1 PRKAA2 PRKCA PRKCB PRKCG PRKDC ROCK1 ROCK2 RPS6KA2 RPS6KA3 SGK1 SGK3 SLK STK10 STK11 STK26 STK3 TLK1 TLK2 TTK YES1

Column: 41388_2020_1470_MOESM3_ESM.xlsx-Phosphosites-NetworKIN_BestKinase_Mm
Caption: 13,572 phosphopeptides were quantified, originating from 1844 different phosphorylated proteins (Fig. 2b and Table **S2**)  Table S2
Genes (79): ABL1 AKT1 AKT2 ATM ATR AURKA CAMK2B CAMK2D CAMK4 CDC42BPA CDK1 CDK2 CDK3 CDK4 CDK5 CDK6 CDK7 CHUK CILK1 CLK1 CLK2 CLK3 CLK4 DAPK1 DAPK3 DMPK EGFR ERBB2 GRK1 GRK4 GRK5 GRK6 GSK3A GSK3B HIPK1 HIPK2 IGF1R IKBKB KDR MAK MAP4K4 MAPK10 MAPK8 MET MINK1 MOK MST1R NEK1 NEK2 NEK3 NEK4 NLK PAK1 PAK2 PAK3 PAK4 PDK1 PDK4 PIM1 PIM2 PIM3 PRKACG PRKCA PRKDC PRKG2 ROCK1 ROCK2 RPS6KA1 SGK1 SGK3 SLK SRC STK10 STK11 STK26 STK3 TLK1 TLK2 TTK

Column: 41388_2020_1470_MOESM5_ESM.xlsx-Mastl-Phsite-Kinase_Gene
Caption: Using the KinomeXplorer prediction scores to perform a kinase set enrichment analysis (KSEA, Table **S4**)  Table S4
Genes (23): AKT1 AKT2 ATM AURKA CDK1 CDK2 CDK4 CDK5 CHUK GSK3A GSK3B MAPK10 NEK2 PAK2 PAK4 PDK1 PRKACA PRKCA PRKDC SLK STK10 TLK1 TTK
